Gene lists read by software from the paper's tables and supplementary files (Rummagene). Names were converted to human gene symbols, whatever the organism studied; row order is not kept.

Genes (17): AIFM3, ATG14, ATM, ATR, BAK1, BCL2, BRCA1, H2AX, HLTF, HOXC9, KCNMA1, PDCD4, RAD18, RAD23B, RAD51, RHEB, SENP2
Column: ijms-17-02087.nxml--Target_s
Caption: miRNAs and their target DDR genes involved in anticancer drug response are listed in **Table 1**  Summary of miRNAs and their target DDR genes involved in response to anticancer treatmentATMRAD51BRCA1Bcl-2PTEN and PDCD4BAK1H2AXApaf-1PDCD4ATG14KCNMA1AIFM3RAD18RHEBSENP2ATRRAD23BMAD2L2, WEE1, XPCHLTFHOXC9

Paper: PMC5187887
